Paper: PMC12385975
Gene lists read by software from the paper's tables and supplementary files (Rummagene). Names were converted to human gene symbols, whatever the organism studied; row order is not kept.

Column: gels-11-00629.nxml-Table_2-Sample
Genes (6): CIMAP1A ODF1 ODF2 ODF4 RHPN1 ROPN1
